Paper: PMC11895004
Gene lists read by software from the paper's tables and supplementary files (Rummagene). Names were converted to human gene symbols, whatever the organism studied; row order is not kept.

Column: fnut-12-1498004.nxml-Table_2-Protein_name
Genes (5): AQP3 IL17A SCNN1G SULT1A1 TNF
